Paper: PMC11984242
Source: Rummagene, which extracts columns of genes from supplementary tables. Genes are given as human symbols even where the study used another organism, and not in the table's order.

Column: 12958_2025_Article_1393.nxml-Table_1-Gene
Genes (9): IGFBPL1, PGR, PAEP, ESR2, GPER1, GAPDH, TFF1, ESR1, FKBP5
